Paper: PMC13566417
Source: Rummagene, which extracts columns of genes from supplementary tables. Genes are given as human symbols even where the study used another organism, and not in the table's order.

Column: v1.xml-Table_7-MIF-Associated_Protein
Genes (10): GOT2 GOT1 CXCR4 CD74 COPS5 GOT1L1 HPD IL4I1 CXCR2 TAT
